Paper: PMC10536940
Gene lists read by software from the paper's tables and supplementary files (Rummagene). Names were converted to human gene symbols, whatever the organism studied; row order is not kept.

Column: pharmaceuticals-16-01250.nxml--Selenoproteins
Caption: general, these selenoproteins play critical roles in various cellular processes, which are presented in **Table 2**  Summary of Selenoprotein FunctionsGPX1GPX2GPX3GPX4GPX6TXNRD1TXNRD2TXNRD3DIO1DIO2DIO3SELENOKSELENORSELENOWSELENOPSELENOFSELENONSELENOMSELENOSSELENOISELENOTSELENOOSELENOVSELENOH
Genes (24): DIO1, DIO2, DIO3, GPX1, GPX2, GPX3, GPX4, GPX6, MSRB1, SELENOF, SELENOH, SELENOI, SELENOK, SELENOM, SELENON, SELENOO, SELENOP, SELENOS, SELENOT, SELENOV, SELENOW, TXNRD1, TXNRD2, TXNRD3
